Paper: PMC11540706
Gene lists read by software from the paper's tables and supplementary files (Rummagene). Names were converted to human gene symbols, whatever the organism studied; row order is not kept.

Column: Presentation1.pdf-0-Gene_Name
Genes (8): ALKBH1, FTO, TET1, TRDMT1, TRMT6, VIRMA, YBX1, YTHDC1

Column: Presentation1.pdf-0-Unnamed_0
Genes (8): ALKBH3, ALKBH5, ALYREF, DNMT1, TET2, TRMT61A, YTHDC2, ZC3H13

Column: Presentation1.pdf-0-Unnamed_1
Genes (5): DNMT3A, METTL3, TET3, TRMT61B, YTHDF1
